Paper: PMC8366014
Gene lists read by software from the paper's tables and supplementary files (Rummagene). Names were converted to human gene symbols, whatever the organism studied; row order is not kept.

Column: 12885_2021_8283_MOESM2_ESM.xls-Table_S1-Unnamed_1
Caption: was significantly different from that in the vehicle-treated cells, for both the N87 and OE**1**  Additional file 2
Genes (625): HES3, ATP6V0C, SPOUT1, ICA1, GP9, ZNF382, RP9, RPL11, MTOR, GHSR, RCL1, GOSR2, ARMS2, OR8K5, JMJD8, PGAM1, XRRA1, IL23R, SPO11, PCDH20, ACSM3, NMT1, C1orf141, ISL2, ILK, GOLPH3, MLST8, SLC29A3, UBE2D2, H4C16, APLP2, SKA3, BRD3, SCN3A, CCZ1B, PRELID1, CYFIP1, RPS3, DLX2, TAS2R40, YY1, GALNT12, SERPINB6, SUGCT, ZNF503, CDC123, ARGLU1, NUP155, SPATA31A3, TXNL4A, HROB, WASF2, P4HA1, TMEM88, PARVA, ZNF175, ARL2, ENTHD1, GTF3C1, PPP1R12A, TOMM20, PRPH2, SAMD4B, TEX11, ZNHIT2, TBP, ALG9, PDRG1, CTDP1, TRAF3, CRKL, TMEM14B, ANGEL2, TMX1, VPS54, RPL14, SLAMF8, SCFD2, COPA, LINS1, NBPF11, COG4, PFDN2, TFCP2, PIP5K1C, RUVBL2, RCAN2, ATP6V1H, PTGES, ARPC3, GIPC3, TMEM119, EXOC8, COIL, FBXO3, C3orf38, ZCCHC14, IL1RN, KRT37, NUDT13, ATP6AP1, SMG5, STX4, ZNG1A, UFL1, PYGB, RSPO4, KIF1A, ATR, MIS18BP1, POLE2, FSHB, OXCT1, FAM133B, SLC17A6, CCT5, RNPS1, ONECUT1, OSGEP, CTAGE9, IQCH, SLC15A2, PCP4, FMO4, NAP1L1, MEIS2, IARS1, VMP1, PCBP2, PTF1A, IQCF1, ADGRL2, KIAA1614, AHSP, MAT2A, GET4, NOXA1, POLR2E, SOD1, NUDT3, SLC39A1, KRTAP22-2, RAB43, FSIP2, PLA2G2E, NEBL, STX18, PET117, CDH17, FTSJ3, GNG7, AKIRIN1, HOXA11, LMAN2, EXOC2, WDR33, COX7B2, TCEAL7, UTS2, RHEBL1, ZNF404, INAFM1, TBCD, GARIN2, NOSTRIN, LRTOMT, KLHL29, NUDT21, RGS16, PLA2G12B, CAPN8, REXO2, LMNTD1, RAB5C, KRT31, GPKOW, PBOV1, AADAC, PPIE, TRIM7, ARHGAP10, TFAP4, TRMT6, TEKT4, PSMB7, TMA7, TIGD2, COMT, PJVK, SHISA7, HPS5, NAP1L3, ANAPC5, UVRAG, KGD4, ALMS1, SMG6, FMR1, GJD3, COPS2, OR51Q1, TAF4, TESK2, ENDOD1, OR6K6, UCK2, IFT56, TAF1, RBM33, DNM2, TSHR, NAA25, LYN, NETO1, MAP2K1, PDE1B, GSE1, FARSB, MMP11, VPS33A, TADA1, TBCC, VANGL2, SNAP23, RNF213, CDH6, SLC39A11, NCAPH, ARL13B, TSPAN32, ASPG, ECE2, INCENP, RSPH14, UBE2J2, TIGD5, MDN1, SNRNP200, TNPO2, OR10A3, FAM217A, HEXIM1, UBR3, DHX36, PSME4, CTCFL, PTPRN, EBNA1BP2, TMEM273, TRIM39, LRGUK, TMEM167A, XRCC1, NPY2R, ABR, SYNE3, OR5A1, PRXL2B, GGT1, SCN4B, DBNDD2, KLHL34, NDUFB5, KCNJ9, PODXL, JTB, HAUS3, STX12, NCOA3, TRAF4, MCM5, TLR4, CAPG, PNMA8A, CCT6B, OR5L1, PDZD7, ORC1, FBXL3, PSMD2, MAGOHB, MSH4, USB1, VDR, CDK11A, SOX10, S100A7A, TRPC5, DTD1, CRHR2, TENT5A, UBE2I, CTDSP1, SOS1, ATF1, NACAD, PRSS58, TFAM, PPP1R7, NSF, IARS2, RPS13, SLC39A10, SERF1A, ZNF689, PGM3, PKN2, KCTD11, HEY2, TLN1, TNS3, ANXA2R, ZCCHC2, MT3, ZNF776, KIAA2013, NPB, PNOC, TACC2, DHX15, ZNG1F, PIPOX, EDAR, AMER2, HIF1A, ARPC2, RABGGTA, SAMD9L, ANKRD30A, PLCB3, CSNK2A3, RPS11, TMEM60, PRPF18, ZNF507, TLNRD1, GFI1B, HSPB6, HLCS, EHD2, DYNC1H1, EIF3K, ARHGEF3, SLC1A5, RACGAP1, CAMTA2, SCARA3, GCNT2, SSB, RAB8A, MISO1, LAMTOR4, FBXO48, ANAPC4, IFNA14, NSG2, AARS1, GPR6, RASGEF1B, HMGB1, GALNT1, DPP6, PLAC8, HSPBP1, CEBPA, SLC25A45, ATPAF1, PIP5K1A, EI24, KIAA0586, CAMK2N1, ATP6V1G1, NUP58, NHSL3, TMED3, PREX2, DMRTA1, DEFB135, FILIP1L, FCER1G, MLF1, PCYT1A, CDK16, PPM1B, SFPQ, TRAPPC1, CCDC117, WBP1L, DCTN2, GPRC5D, ITGB1, MECR, KLHDC3, UBL5, ITGA3, SMIM5, CRYZL1, TLR1, ZNF860, ELN, IGFL1, ZNF846, KRT6B, DICER1, NUCB2, RTF1, WFDC5, ZNF407, RNASEK, SRC, CHRNA2, ODAD1, TMEM234, APOE, NUP107, KTN1, CCDC116, HARS1, LYRM9, CENPM, OR51E1, RSBN1L, STK11, UBXN7, CEP250, NAALAD2, UBR5, GSDMC, DEFB128, CYGB, SF3B6, SPDYE3, RASGRP2, SF3B4, FAM124B, ETV1, SNAP25, KIZ, HAGHL, SEC61A2, PTCHD4, EHBP1L1, PRPS1, C19orf25, CCT2, R3HDML, IDUA, BEND5, EFNA3, ZNF747, KDM3A, ALYREF, RIPK4, TADA2B, MRI1, ZMYM1, LARP7, RBP5, DPF3, MFAP1, DTWD2, TRIM64C, GAPDHS, COMMD9, GNG12, SLC14A2, DSG3, ZSWIM1, AXDND1, PKIB, TPD52L3, TIPE1, TNRC6B, SRSF11, NCAPH2, SPTLC1, ROR2, RALA, ALB, PLBD2, WDR26, GIPC2, PSMC6, GRB2, KARS1, CDADC1, PRIM2, LRSAM1, SIM2, TXNIP, P3H3, PRKAA1, ST3GAL6, RLN2, HOXB5, FER, ZNF729, SH2D5, RAE1, EIF2B3, LRRTM4, SCAMP3, NANOS1, FOXR2, INTS6, CDC26, RMP64, MMP12, CDK2AP2, KRAS, PCSK2, PRKAR1B, PKD2L2, NIPAL1, ILF3, SPMIP9, SSH1, C1QL1, RNF38, FSIP1, WDR75, MBTD1, PRR21, NAE1, C10orf88, TARS1, SS18L2, SLC35B2, MVB12B, YPEL5, TRIM39-RPP21, STXBP1, TBC1D16, KLHL21, REPS1, UGDH, TUBGCP4, SLC1A1, UBN2, GPN1, HAUS5, SCFD1, STOX2, ADAMTS18, QTGAL, PDK3, CATSPER4, RCOR2, USP9Y, IL6R, KRTAP19-6, SNRPA1, MAU2, PAK2, ZNF709, GRPEL1, MICU2, NPIPA5, GTF3C2, HRG, SPIN3, AFMID, NCBP2, ZNG1B, ZNF263, CENPV, PRSS48, SPC24, BUD13, ZNG1E, NPR2, HS3ST4, HSP90B1, DSG2, PGLYRP2, RASSF6, ACAN, FAM3A, THRAP3, KLK5, C5orf47, CIMAP3, MOB4, NRDE2, DNAJC4, KLRK1, ESRRG, C5orf15, PTPN11, JDP2, RBBP6, PWWP2A, RPL12, TNPO3, SNAPC4, KPNA2, TTBK2, NAA20, SPINK7, SPTAN1, AK4, FIZ1, CCDC144A, MAP3K5, RHOG, ETS1, ABCA3, DNAJC6, HYAL3, FANCA, EDN1, C11orf65, SLTM, LLGL2, TEX261, STAM2, MTHFD1L, MYC, BHMT, CCDC54, UBAP1, HHEX, ALG11, CLMN, ACADVL

Column: 12885_2021_8283_MOESM2_ESM.xls-Table_S2-Unnamed_1
Caption: was significantly different from that in the vehicle-treated cells, for both the N87 and OE**1**  Additional file 2
Genes (300): SEC14L1, INSR, EED, SLC38A3, GOT1L1, ZNF239, PTX4, TCEAL6, ITGB1BP1, RBMXL3, MCOLN3, N4BP2L2, EPHB3, CCND3, TDG, SUPT20HL1, KRTAP4-1, NCBP3, METTL2A, SLC39A5, PTGFRN, ARC, PLEKHB1, BATF, AKR1B10, ARK2N, FYTTD1, CRX, CDY2A, EVI5L, ZYX, NFYC, L1TD1, ARMC12, KEAP1, UPP1, PLA2G4E, KRAS, BCCIP, GLIS1, MRPL35, POM121, FGFR4, GALNT15, ACSM1, ELAPOR2, DLK1, TCF15, CHMP6, TNFRSF10A, GSDMD, CKMT2, SERF1B, OR8B12, RAB28, NOS2, MYH11, TAT, CAPS, HNRNPA2B1, SERF1A, H2BC5, SAMSN1, RFTN2, SNAI3, ZNF486, MOV10L1, CFAP20, PRTFDC1, SSR1, SULT2B1, KCND1, SVOP, RGL2, PJVK, CDY2B, PTEN, TBC1D10A, POP4, PARP9, EXOSC6, NCR3, BTN3A2, OR4B1, KRT84, SF3B6, ANKRD52, ART4, ZFAND2B, DEFB103A, DNASE1L3, SHFL, FCHO1, SLC50A1, ZNF783, FAM170B, UBR5, PSMB7, SLC11A2, ZDHHC3, SNPH, IFNG, PHF2, SPTSSA, TFDP1, DEFA5, ADAM22, ZSCAN29, TMC2, CLMB, ZP1, PIM2, PRNP, HOXC10, ST7L, ZNF397, OR7A5, LMOD1, THEM5, ARHGAP12, CYP2B6, MS4A3, POU3F4, ISCU, NACA2, PIF1, PRKCSH, LDHD, LRP3, CDY1, CNPPD1, DEFB103B, CTSK, CTTN, SH3TC1, IGFL4, GTF2IRD1, CDC26, APOL1, CPNE3, ZNF121, ZNF211, FBXL14, B3GALT5, NUDT15, ZNF582, C19orf38, HGS, B3GNT9, POLR1E, MED24, OR2L2, PPIL1, COMMD7, ATF6B, ATP11A, CLDND1, CTC1, SLC1A5, CDH26, CPED1, RUNDC3A, HSD17B4, EPHB2, SUZ12, TRIML2, TBATA, DEPDC7, RBFOX3, ZNF530, TLK1, SFSWAP, ELF3, ITGAX, FXR2, GPR135, CBX5, OR6F1, TLR6, ABCG4, SPINT4, GHRH, NDUFA10, CCL21, PITPNM1, PCDH20, NALF2, DSP, CR1, CCL15, TMEM200B, SCN1A, PCSK4, SURF6, MINDY4, OTX1, C1orf146, SLC12A8, MED14, IRF8, DNAJC12, CLRN2, DBN1, RPL3, ENOX2, GNL3L, TMEM176B, HLA-DQA2, CSK, CDY1B, IRF9, GMDS, NLRC3, RHOU, PCSK2, MDGA1, ZNF622, NRAP, PABPC1, NANS, IL36R, ZFAT, UGT2B15, ZNF551, PCED1B, PDIK1L, TMEM35B, SLC30A10, GALNT3, TMEM129, NEK1, ERCC1, SGCD, SMYD1, BAX, RLF, PSTPIP1, ALAS1, CHRNB4, SIGLEC8, GPNMB, REP15, PROK2, SLC6A6, TMEM132D, TMEM120B, WDR45, EP300, EVI2A, CYSLTR1, PPIL3, TUFT1, CGGBP1, NCKIPSD, ZNF844, DACH2, KCTD18, OR6C3, AKNAD1, ZNF827, ELOA2, MRAP, USP44, LGR4, NR5A2, LRMDA, CSTF2T, TTC38, FASTKD3, IKZF4, PAK6, VPS36, RAX, SCYL3, SLFN11, SLURP1, PRSS55, ITGA10, BMPER, RHBDD2, MED31, CIZ1, FKTN, SERPINA5, CYP11B2, CREBZF, LRRC75A, AP3B2, SNF8, KCNH1, NR1I2, CREBL2, TCEAL5, SNRNP70, ESRRA, OR2B6, RPL22L1, IKZF1, MFRP, ZCCHC4

Column: 12885_2021_8283_MOESM2_ESM.xls-Table_S3-Unnamed_1
Caption: was significantly different from that in the vehicle-treated cells, for both the N87 and OE**1**  Additional file 2
Genes (19): TMC7, KCTD5, MRPS15, LAMTOR4, CSK, CAPN9, HTR7, IDUA, CES2, TADA1, ZMYND11, INAFM1, ARL13B, H2AC16, STEAP2, TMEM236, EIF3K, IGFL1, ALDOB

Column: 12885_2021_8283_MOESM2_ESM.xls-Table_S3-Unnamed_2
Caption: was significantly different from that in the vehicle-treated cells, for both the N87 and OE**1**  Additional file 2
Genes (19): TADA1, CSK, RASA2, IGFL1, ADSS1, TMEM236, EIF3K, MYH9, KCTD5, HTR7, ARL13B, RAB27B, BAX, CYGB, TGFBR3, TAF4, INAFM1, DPH7, CAPN9

Column: 12885_2021_8283_MOESM2_ESM.xls-Table_S3-Unnamed_3
Caption: was significantly different from that in the vehicle-treated cells, for both the N87 and OE**1**  Additional file 2
Genes (12): IGFL1, KCTD5, NET1, LLGL2, TADA1, PALM2AKAP2, INAFM1, S100A7A, IDUA, EIF3K, TAF4, SERPINI2

Column: 12885_2021_8283_MOESM2_ESM.xls-Table_S3-Unnamed_4
Caption: was significantly different from that in the vehicle-treated cells, for both the N87 and OE**1**  Additional file 2
Genes (15): IDUA, NETO1, LLGL2, TADA1, PTEN, RASA2, CSK, S100A7A, KCTD5, ARL13B, EIF3K, SERPINI2, SWT1, SNX25, INAFM1

Column: 12885_2021_8283_MOESM2_ESM.xls-Table_S3-Unnamed_5
Caption: was significantly different from that in the vehicle-treated cells, for both the N87 and OE**1**  Additional file 2
Genes (16): IDUA, SOS1, KCTD5, NTHL1, IL23R, PKIB, P4HA1, LAMTOR4, S100A7A, NETO1, APLP2, EDAR, EIF3K, MAB21L4, CENPV, TADA1

Column: 12885_2021_8283_MOESM2_ESM.xls-Table_S3-Unnamed_6
Caption: was significantly different from that in the vehicle-treated cells, for both the N87 and OE**1**  Additional file 2
Genes (19): ZBTB7C, TAS2R40, EIF3K, EDAR, SOS1, CYGB, CAMK2D, TADA1, ARHGEF3, ATF1, APLP2, TMEM88, IDUA, S100A7A, SNX25, PKIB, KRAS, CSK, NETO1

Column: 12885_2021_8283_MOESM2_ESM.xls-Table_S4-Unnamed_1
Caption: was significantly different from that in the vehicle-treated cells, for both the N87 and OE**1**  Additional file 2
Genes (20): APOLD1, EP300, BAX, ARID1A, TGFBR2, NF1, BMF, TADA3, LATS2, CSK, SMAD3, TRIR, KRAS, TADA1, MTUS2, CARM1, KEAP1, SLC30A1, OMG, TGFBR3

Column: 12885_2021_8283_MOESM2_ESM.xls-Table_S4-Unnamed_2
Caption: was significantly different from that in the vehicle-treated cells, for both the N87 and OE**1**  Additional file 2
Genes (20): BAX, KRAS, TADA3, OMG, PTEN, SMARCB1, TEFM, TGFBR3, TGFBR2, TADA1, SLC30A1, CSK, TADA2B, IL12RB1, SMAD3, NF1, PGLYRP2, LATS2, KEAP1, MPV17L2

Column: 12885_2021_8283_MOESM2_ESM.xls-Table_S4-Unnamed_3
Caption: was significantly different from that in the vehicle-treated cells, for both the N87 and OE**1**  Additional file 2
Genes (13): GSDMD, RFTN2, CSK, GOT1L1, BAX, KCNH1, ZNF121, CDY2A, KEAP1, MED24, FCHO1, PTEN, LRRC75A

Column: 12885_2021_8283_MOESM2_ESM.xls-Table_S4-Unnamed_4
Caption: was significantly different from that in the vehicle-treated cells, for both the N87 and OE**1**  Additional file 2
Genes (15): CBX5, GOT1L1, BAX, CDY2A, MED24, SLC30A1, PTEN, EP300, LRRC75A, CSK, NF1, FCHO1, RFTN2, KEAP1, HSD17B4

Column: 12885_2021_8283_MOESM2_ESM.xls-Table_S4-Unnamed_5
Caption: was significantly different from that in the vehicle-treated cells, for both the N87 and OE**1**  Additional file 2
Genes (19): ZNF121, ISCU, KEAP1, HSD17B4, GOT1L1, KRAS, DEFB103A, B3GNT9, GALNT15, GALNT3, C1orf146, SHFL, DEFA5, MED24, CSK, DEFB103B, LRRC75A, KCNH1, BMPER

Column: 12885_2021_8283_MOESM2_ESM.xls-Table_S4-Unnamed_6
Caption: was significantly different from that in the vehicle-treated cells, for both the N87 and OE**1**  Additional file 2
Genes (19): DEFB103A, CSK, GALNT15, SHFL, ZNF121, RGL2, MED24, LRRC75A, HSD17B4, DEFB103B, KCNH1, GOT1L1, GALNT3, C1orf146, B3GNT9, DEFA5, BMPER, ISCU, KEAP1
